Paper: PMC11275403
Gene lists read by software from the paper's tables and supplementary files (Rummagene). Names were converted to human gene symbols, whatever the organism studied; row order is not kept.

Column: cimb-46-00446.nxml-Table_2-Gene
Genes (18): ARHGAP18 BACH2 BCL2L11 CDK6 ETS1 FCGR3B GATA3 GPA33 HLA-DPB1 HLA-DQA1 HLA-DQA2 HLA-DRB1 HLA-DRB4 IRF1 LPP PRTN3 TERT TSLP
